Paper: PMC7468449
Source: Rummagene, which extracts columns of genes from supplementary tables. Genes are given as human symbols even where the study used another organism, and not in the table's order.

Column: Table_1.DOCX-0-Channel
Caption: discussed. A comparison of the thermosensitive properties of these ion channels is provided in **Supplementary Table S1**  Click here for additional data file
Genes (10): KCNK10 TRPA1 KCNK9 KCNK2 KCNK18 CNGA3 KCNK4 GRIK2 TRPC5 TRPM8
